Gene lists read by software from the paper's tables and supplementary files (Rummagene). Names were converted to human gene symbols, whatever the organism studied; row order is not kept.

Genes (16): ABCB1 CYP1A1 MAP4 ABCC2 GSTP1 TUBB CAPG TYMS UGT1A1 ACTG1 GSTT1 TPMT VDR SLC19A1 XRCC1 MTHFR
Column: cancers-14-00612.nxml--Gene
Caption: Table 2 and **Table 3**  Single-nucleotide polymorphisms that were not significantly associated with vincristine-induced peripheral neuropathy in the pediatric oncology populationABCB1ABCC2ACTG1CAPGCYP1A1GSTP1GSTT1MAP4MDR1MTHFRSLC19A1TPMTTUBBTYMSUGT1A1VDRXRCC1

Paper: PMC8833506
